Paper: PMC6025741
Gene lists read by software from the paper's tables and supplementary files (Rummagene). Names were converted to human gene symbols, whatever the organism studied; row order is not kept.

Column: nihms951071.nxml--Chemokine
Caption: and CCL2, respectively. In addition, recombinant chemokines added at concentrations measured in these co-cultures (**Table 1**)  Chemokine concentrations in CTL and macrophage co-culturesShown are the means ± SEM of the chemokines measured CTL and macrophage co-cultures (n = 8 distinct samples from two independent experiments)CXCL9CXCL10CXCL11MIP-1αMIP-1βRANTESCCL2
Genes (5): CCL2 CCL5 CXCL10 CXCL11 CXCL9
